Paper: PMC3816638
Gene lists read by software from the paper's tables and supplementary files (Rummagene). Names were converted to human gene symbols, whatever the organism studied; row order is not kept.

Column: v1.xml-Table_1B-Symbol
Genes (23): AKT1, ATM, BAD, BAX, BCL2, BCL2L1, BRCA1, CCNE1, CDC25A, CDK4, COL18A1, E2F1, ERBB2, FGFR2, ITGA1, MMP1, MTA1, MTA2, NME1, PIK3R1, RB1, SYK, TGFBR1

Column: v1.xml-Table_2-Gene
Genes (31): AKT1, ANGPT1, BAD, BCL2, BCL2L1, BRCA1, CCNE1, CDK2, CDKN1A, CDKN2A, E2F1, ETS2, FGFR2, FOS, IFNB1, ITGAV, ITGB3, MAP2K1, MTA2, MTSS1, NFKB1, NFKBIA, NME4, PDGFA, PDGFB, PNN, RAF1, SYK, TGFBR1, TNFRSF1A, TWIST1
